Paper: PMC10567745
Gene lists read by software from the paper's tables and supplementary files (Rummagene). Names were converted to human gene symbols, whatever the organism studied; row order is not kept.

Column: 41525_2023_373_MOESM2_ESM.xlsx-Table_S2_Burden_analysis-Gene; 41525_2023_373_MOESM2_ESM.xlsx-Table_S5_Gene_amplification-Gene
Caption: predicted, splice-disrupting variants in definitively associated and phenotypically concordant disease genes was evaluated in **1**  Supplementary Data
Genes (31): ACTC1 BAG3 CALM1 CALM2 CALM3 CASQ2 DES DSC2 DSG2 DSP FLNC JUP KCNH2 KCNQ1 LMNA MYBPC3 MYH7 MYL2 MYL3 PKP2 RBM20 RYR2 SCN5A TECRL TMEM43 TNNC1 TNNI3 TNNT2 TPM1 TRDN TTN

Column: 41525_2023_373_MOESM2_ESM.xlsx-Table_S3_European_burden_test-Gene
Caption: predicted, splice-disrupting variants in definitively associated and phenotypically concordant disease genes was evaluated in **1**  Supplementary Data
Genes (6): FLNC KCNQ1 MYBPC3 MYH7 PKP2 TTN

Column: 41525_2023_373_MOESM2_ESM.xlsx-Table_S4_Genetic_RNA_analysis-Gene
Caption: predicted, splice-disrupting variants in definitively associated and phenotypically concordant disease genes was evaluated in **1**  Supplementary Data
Genes (19): BAG3 DSC2 DSP FLNC JUP KCNH2 KCNQ1 LMNA MYBPC3 MYH7 MYL3 PKP2 RBM20 RYR2 SCN5A TNNI3 TNNT2 TRDN TTN

Column: 41525_2023_373_MOESM2_ESM.xlsx-Table_S7_Gene_list-Gene
Caption: predicted, splice-disrupting variants in definitively associated and phenotypically concordant disease genes was evaluated in **1**  Supplementary Data
Genes (32): ACTC1 BAG3 CALM1 CALM2 CALM3 CASQ2 DES DSC2 DSG2 DSP FLNC JUP KCNH2 KCNQ1 LMNA MYBPC3 MYH7 MYL2 MYL3 PKP2 PLN RBM20 RYR2 SCN5A TECRL TMEM43 TNNC1 TNNI3 TNNT2 TPM1 TRDN TTN
